Paper: PMC9008463
Gene lists read by software from the paper's tables and supplementary files (Rummagene). Names were converted to human gene symbols, whatever the organism studied; row order is not kept.

Column: v1.xml-TABLE_2-Gene
Genes (32): ALS2 ANG ATXN2 C9orf72 CHMP2B DAO DCTN1 ERBB4 FIG4 FUS MAPT MATR3 NEFH OPTN PFN1 PRPH PSEN1 PSEN2 RNF19A SETX SIGMAR1 SOD1 SPG11 SQSTM1 TAF15 TARDBP TBK1 TFG UBQLN2 VAPB VCP ZNF512B
